Gene lists read by software from the paper's tables and supplementary files (Rummagene). Names were converted to human gene symbols, whatever the organism studied; row order is not kept.

Genes (6): MMP12 MMP13 MMP2 MMP3 MMP8 MMP9
Column: biomolecules-12-00552.nxml--Gene
Caption: inflammatory disorders, such as periodontitis. MMPs gene polymorphisms related to periodontitis are depicted in **Table 2**  Matrix metalloproteinases (MMPs) gene polymorphisms related to chronic and aggressive periodontitisMMP-1MMP-2MMP-3MMP-8MMP-9MMP-12MMP-13−1607 1G−1562 T

Paper: PMC9030004
